Gene lists read by software from the paper's tables and supplementary files (Rummagene). Names were converted to human gene symbols, whatever the organism studied; row order is not kept.

Genes (11): CCL11, CCL19, CCL2, CCL21, CCL3, CXCR1, GAPDH, IL6, MMP1, SERPINE1, VEGFA
Column: JCMM-29-e70360-s008.xlsx-S2-Supplementary_Table_2_The_primers_used_in_this_study

Genes (271): AAK1, ABI3, ACLY, ADCK5, AGT, AKR1B1, AKT1, ALOX15B, AR, ARPC1B, ASF1A, ASPH, ATF7IP, ATM, AURKA, AXL, BAG3, BCL6, BHLHE40, BLK, BLVRA, BMI1, BRAF, BRCA1, BRD7, BTG3, CAV1, CBX7, CBX8, CCND1, CDK1, CDK18, CDK2AP1, CDK4, CDK6, CDKN1A, CDKN1B, CDKN1C, CDKN2A, CDKN2AIP, CDKN2B, CEBPB, CENPA, CHEK1, CKB, CPEB1, CSNK1A1, CSNK2A1, CTNNAL1, CXCL1, DDB2, DEK, DGCR8, DHCR24, DHX9, DLX2, DPY30, DUSP16, DUSP3, E2F1, EHF, ENDOG, EPHA3, ERRFI1, ETS1, ETS2, EWSR1, EZH2, FASTK, FBXO31, FOS, FOXM1, FOXO3, FXR1, G6PD, GAPDH, GATA4, GKN1, GLB1, GNG11, GRK6, HDAC1, HDAC4, HEPACAM, HIVEP1, HJURP, HK3, HMGB1, HRAS, HSPA5, HSPB2, ID1, ID4, IFNG, IGFBP1, IGFBP3, IGFBP5, IGFBP6, IL1A, ING1, ING2, IRF3, IRF5, IRF7, ITGB4, ITPK1, ITPKB, ITSN2, KCNJ12, KDM4A, KDM5B, KL, KSR2, LATS1, LEO1, LGALS3, LIMA1, LIMK1, MAD2L1, MAGEA2, MAGOH, MAGOHB, MAP2K1, MAP2K2, MAP2K3, MAP2K6, MAP2K7, MAP3K6, MAP3K7, MAP4K1, MAPK12, MAPK14, MAPKAPK5, MAST1, MATK, MCL1, MCRS1, MDH1, MECP2, MMP9, MOB3A, MORC3, MVK, MXD4, MYC, MYLK, NADK, NANOG, NDRG1, NEK1, NEK4, NEK6, NFE2L2, NINJ1, NOTCH3, NOX4, NR2E1, NTN4, NUAK1, OTX2, P3H1, PAK4, PATZ1, PBRM1, PCGF2, PDCD10, PDIK1L, PDPK1, PDZD2, PEBP1, PEX19, PIAS4, PIK3C2A, PIK3R5, PIM1, PKM, PLA2R1, PML, PMVK, PNPT1, POT1, POU5F1, PPM1B, PPM1D, PRKCD, PRKCH, PRMT6, PROX1, PRPF19, PSMB5, PSMD14, PTTG1, RAD21, RAF1, RB1, RBP2, RBX1, RNASEL, RPS6KA6, RSL1D1, RUNX1, RUVBL2, SENP1, SENP2, SENP7, SERPINE1, SFN, SGK1, SIK1, SIN3B, SIRT1, SIRT6, SIX1, SLC13A3, SLC16A7, SMARCA4, SMARCB1, SMG1, SMURF2, SNAI1, SOCS1, SOD1, SORBS2, SOX2, SOX5, SP1, SPIN1, SPOP, SRC, SREBF1, SRSF1, STAT5B, STK32C, STK40, SUPT5H, SYK, TACC3, TBX2, TERF2, TERT, TFAP4, TFDP1, TGFB1I1, TLR3, TMSB4X, TNFSF13, TNFSF15, TOP1, TP53, TP63, TPR, TRIM28, TRPM8, TXN, TXNIP, TYK2, UBTD1, USP1, VEGFA, VENTX, WNT16, WNT2, WRN, WT1, WWP1, XAF1, YAP1, YPEL3, ZFP36, ZMAT3, ZNF148
Column: JCMM-29-e70360-s002.xlsx-S3-Supplementary_table_3_Data_of_Volcano

Genes (276): AAK1, ABI3, ACLY, ADCK5, AGT, AKR1B1, AKT1, ALOX15B, AR, ARPC1B, ASF1A, ASPH, ATF7IP, ATM, AURKA, AXL, BAG3, BCL6, BHLHE40, BLK, BLVRA, BMI1, BRAF, BRCA1, BRD7, BTG3, CAV1, CAVIN1, CBX7, CBX8, CCN1, CCND1, CDK1, CDK18, CDK2AP1, CDK4, CDK6, CDKN1A, CDKN1B, CDKN1C, CDKN2A, CDKN2AIP, CDKN2B, CEBPB, CENPA, CHEK1, CIP2A, CKB, CPEB1, CSNK1A1, CSNK2A1, CTNNAL1, CXCL1, CXCL8, DDB2, DEK, DGCR8, DHCR24, DHX9, DLX2, DPY30, DUSP16, DUSP3, E2F1, EHF, ENDOG, EPHA3, ERRFI1, ETS1, ETS2, EWSR1, EZH2, FASTK, FBXO31, FOS, FOXM1, FOXO3, FXR1, G6PD, GAPDH, GATA4, GKN1, GLB1, GNG11, GRK6, HDAC1, HDAC4, HEPACAM, HIVEP1, HJURP, HK3, HMGB1, HRAS, HSPA5, HSPB2, ID1, ID4, IFNG, IGFBP1, IGFBP3, IGFBP5, IGFBP6, IL1A, ING1, ING2, IRF3, IRF5, IRF7, ITGB4, ITPK1, ITPKB, ITSN2, KCNJ12, KDM4A, KDM5B, KL, KSR2, LATS1, LEO1, LGALS3, LIMA1, LIMK1, MAD2L1, MAGEA2, MAGOH, MAGOHB, MAP2K1, MAP2K2, MAP2K3, MAP2K6, MAP2K7, MAP3K6, MAP3K7, MAP4K1, MAPK12, MAPK14, MAPKAPK5, MAST1, MATK, MCL1, MCRS1, MDH1, MECP2, MMP9, MOB3A, MORC3, MVK, MXD4, MYC, MYLK, NADK, NANOG, NDRG1, NEK1, NEK4, NEK6, NFE2L2, NINJ1, NOTCH3, NOX4, NR2E1, NTN4, NUAK1, OTX2, P3H1, PAK4, PATZ1, PBRM1, PCGF2, PDCD10, PDIK1L, PDPK1, PDZD2, PEBP1, PEX19, PIAS4, PIK3C2A, PIK3R5, PIM1, PKM, PLA2R1, PML, PMVK, PNPT1, POT1, POU5F1, PPM1B, PPM1D, PRKCD, PRKCH, PRMT6, PROX1, PRPF19, PSMB5, PSMD14, PTTG1, RAD21, RAF1, RB1, RBP2, RBX1, RNASEL, RPS6KA6, RSL1D1, RUNX1, RUVBL2, SELENOH, SENP1, SENP2, SENP7, SERPINE1, SFN, SGK1, SIK1, SIN3B, SIRT1, SIRT6, SIX1, SLC13A3, SLC16A7, SMARCA4, SMARCB1, SMG1, SMURF2, SNAI1, SOCS1, SOD1, SORBS2, SOX2, SOX5, SP1, SPIN1, SPOP, SRC, SREBF1, SRSF1, STAT5B, STK32C, STK40, SUPT5H, SYK, TACC3, TBX2, TERF2, TERT, TFAP4, TFDP1, TGFB1I1, TLR3, TMSB4X, TNFSF13, TNFSF15, TOP1, TP53, TP63, TPR, TRIM28, TRPM8, TXN, TXNIP, TYK2, UBTD1, USP1, VEGFA, VENTX, WNT16, WNT2, WRN, WT1, WWP1, XAF1, YAP1, YPEL3, ZFP36, ZMAT3, ZNF148
Column: JCMM-29-e70360-s009.xlsx-S4-Supplementary_table_4_Cellular_Senescent_Genes_from_CellAge

Genes (277): AAK1, ABI3, ACLY, ADCK5, AGT, AKR1B1, AKT1, ALOX15B, AR, ARPC1B, ASF1A, ASPH, ATF7IP, ATM, AURKA, AXL, BAG3, BCL6, BHLHE40, BLK, BLVRA, BMI1, BRAF, BRCA1, BRD7, BTG3, CAV1, CAVIN1, CBX7, CBX8, CCN1, CCND1, CDK1, CDK18, CDK2AP1, CDK4, CDK6, CDKN1A, CDKN1B, CDKN1C, CDKN2A, CDKN2AIP, CDKN2B, CEBPB, CENPA, CHEK1, CIP2A, CKB, CPEB1, CSNK1A1, CSNK2A1, CTNNAL1, CXCL1, CXCL8, DDB2, DEK, DGCR8, DHCR24, DHX9, DLX2, DPY30, DUSP16, DUSP3, E2F1, EHF, ENDOG, EPHA3, ERRFI1, ETS1, ETS2, EWSR1, EZH2, FASTK, FBXO31, FOS, FOXM1, FOXO3, FXR1, G6PD, GAPDH, GATA4, GKN1, GLB1, GNG11, GRK6, HDAC1, HDAC4, HEPACAM, HIVEP1, HJURP, HK3, HMGB1, HRAS, HSPA5, HSPB2, ID1, ID4, IFNG, IGFBP1, IGFBP3, IGFBP5, IGFBP6, IL1A, ING1, ING2, IRF3, IRF5, IRF7, ITGB4, ITPK1, ITPKB, ITSN2, KCNJ12, KDM4A, KDM5B, KL, KSR2, LATS1, LEO1, LGALS3, LIMA1, LIMK1, MAD2L1, MAGEA2, MAGOH, MAGOHB, MAP2K1, MAP2K2, MAP2K3, MAP2K6, MAP2K7, MAP3K6, MAP3K7, MAP4K1, MAPK12, MAPK14, MAPKAPK5, MARCHF5, MAST1, MATK, MCL1, MCRS1, MDH1, MECP2, MMP9, MOB3A, MORC3, MVK, MXD4, MYC, MYLK, NADK, NANOG, NDRG1, NEK1, NEK4, NEK6, NFE2L2, NINJ1, NOTCH3, NOX4, NR2E1, NTN4, NUAK1, OTX2, P3H1, PAK4, PATZ1, PBRM1, PCGF2, PDCD10, PDIK1L, PDPK1, PDZD2, PEBP1, PEX19, PIAS4, PIK3C2A, PIK3R5, PIM1, PKM, PLA2R1, PML, PMVK, PNPT1, POT1, POU5F1, PPM1B, PPM1D, PRKCD, PRKCH, PRMT6, PROX1, PRPF19, PSMB5, PSMD14, PTTG1, RAD21, RAF1, RB1, RBP2, RBX1, RNASEL, RPS6KA6, RSL1D1, RUNX1, RUVBL2, SELENOH, SENP1, SENP2, SENP7, SERPINE1, SFN, SGK1, SIK1, SIN3B, SIRT1, SIRT6, SIX1, SLC13A3, SLC16A7, SMARCA4, SMARCB1, SMG1, SMURF2, SNAI1, SOCS1, SOD1, SORBS2, SOX2, SOX5, SP1, SPIN1, SPOP, SRC, SREBF1, SRSF1, STAT5B, STK32C, STK40, SUPT5H, SYK, TACC3, TBX2, TERF2, TERT, TFAP4, TFDP1, TGFB1I1, TLR3, TMSB4X, TNFSF13, TNFSF15, TOP1, TP53, TP63, TPR, TRIM28, TRPM8, TXN, TXNIP, TYK2, UBTD1, USP1, VEGFA, VENTX, WNT16, WNT2, WRN, WT1, WWP1, XAF1, YAP1, YPEL3, ZFP36, ZMAT3, ZNF148
Column: JCMM-29-e70360-s009.xlsx-S4-Unnamed_1

Genes (22): AGT, ALOX15B, CDKN2A, CKB, CXCL1, DLX2, GKN1, IGFBP1, IGFBP6, MAGEA2, MYLK, NR2E1, OTX2, PROX1, RBP2, SERPINE1, SIX1, TERT, TP63, TRPM8, WNT2, WT1
Column: JCMM-29-e70360-s010.xlsx-S5-Supplementary_table_5_22_Genes_from_Venn_Diagrame

Genes (14): AGT, ALOX15B, CDKN2A, CXCL1, IGFBP6, MAGEA2, MYLK, OTX2, PROX1, SERPINE1, SIX1, TRPM8, WNT2, WT1
Column: JCMM-29-e70360-s001.xlsx-S6-Unnamed_1

Genes (1696): A2M, AARD, ABCA10, ABCA6, ABCA8, ABCA9, ABCB5, ABCC9, ABCD2, ABI3BP, ABRA, ACACB, ACKR1, ACTA2, ACTC1, ACTG2, ACTL8, ACTN1, ACTN2, ADAM23, ADAM33, ADAMTS1, ADAMTS8, ADAMTSL1, ADAMTSL3, ADCY2, ADCY5, ADCYAP1, ADCYAP1R1, ADD2, ADGRB3, ADGRD1, ADGRF1, ADGRF4, ADGRV1, ADH1B, ADHFE1, ADIPOQ, ADRA1A, ADRA1D, ADRB2, ADRB3, AFF3, AGTR1, AGTR2, AHNAK2, AKAP12, AKAP6, AKR1B10, AKR1C4, AKT3, ALB, ALDH1B1, ALDH3B2, ALK, ALOX12B, ALOXE3, ALPK3, AMBP, AMER2, AMOTL1, AMPH, ANGPT1, ANGPTL1, ANGPTL2, ANGPTL5, ANGPTL7, ANK2, ANKRD35, ANKRD63, ANKRD65, ANKS1B, ANO5, ANTXR2, ANXA6, AOC3, AOX1, AP1S2, AP3B2, APBB1, APLN, APOA2, APOB, APOBEC1, APOBEC3B, APOC3, APOD, APOH, AQP1, AQP4, AR, ARC, AREG, ARHGAP10, ARHGAP20, ARHGAP40, ARHGAP6, ARHGEF16, ARHGEF17, ARHGEF25, ARHGEF26, ARK2C, ARL4D, ARMCX1, ARMCX2, ARPP21, ASB2, ASB5, ASF1B, ASPA, ASPHD1, ASPM, ASPN, ASTN1, ASXL3, ATCAY, ATOH8, ATP13A4, ATP1A2, ATP1B2, ATP2B2, ATP2B3, ATP2B4, ATP4B, ATP6V0D2, ATP8B2, ATRNL1, AUNIP, AURKA, AURKB, AZGP1, BAAT, BAG2, BAMBI, BARX1, BARX2, BCHE, BEND5, BEND6, BEX1, BEX4, BHLHA15, BHLHE22, BHMT2, BIRC5, BLK, BMERB1, BMP3, BMPER, BMPR1B, BNC2, BOC, BPI, BPIFA2, BPIFB1, BRINP2, BRINP3, BUB1, BUB1B, C11orf87, C14orf132, C14orf39, C16orf89, C1QL4, C1QTNF2, C1QTNF4, C1QTNF7, C1QTNF9, C1S, C22orf23, C2CD4A, C3orf70, C4A, C4B, C4orf54, C5orf46, C7, C8orf88, CAB39L, CACNA1C, CACNA1H, CACNA2D1, CACNA2D3, CACNB2, CACNG4, CADM2, CADM3, CALD1, CALY, CAMK2A, CAMSAP3, CAND2, CAP2, CAPN6, CARD18, CARTPT, CASP12, CASP5, CASQ1, CASQ2, CAV1, CAVIN1, CAVIN2, CBLIF, CBLN1, CBX6, CBX7, CC2D2A, CCDC136, CCDC169, CCDC69, CCDC80, CCDC9B, CCIN, CCKAR, CCL14, CCL16, CCL19, CCL20, CCL21, CCN5, CCNA2, CCNB1, CCNB2, CCND2, CCNE1, CCNF, CCNO, CD109, CD164L2, CD300LG, CDC20, CDC25A, CDC25C, CDC42EP3, CDC45, CDC6, CDCA2, CDCA3, CDCA5, CDCA8, CDH10, CDH18, CDH19, CDK1, CDKL2, CDKN3, CDO1, CDON, CDT1, CEACAM7, CELF2, CENPA, CENPF, CENPM, CENPU, CEP55, CES1, CFAP47, CFHR1, CFL2, CGNL1, CHAF1B, CHAT, CHD5, CHGB, CHIC1, CHL1, CHODL, CHRDL1, CHRDL2, CHRM2, CHRNA1, CHRNA3, CHRNB4, CHST15, CILP, CKAP2L, CKB, CKS2, CLDN6, CLEC10A, CLEC17A, CLEC4F, CLGN, CLIC4, CLIP3, CLIP4, CLMP, CLPSL1, CLSPN, CLU, CLVS2, CMA1, CMTM5, CMYA5, CNGA3, CNKSR2, CNN1, CNR1, CNR2, CNRIP1, CNTN1, CNTN2, CNTNAP1, CNTNAP3, CNTNAP3B, CNTNAP3C, COL14A1, COL19A1, COL21A1, COL25A1, COL4A3, COL4A4, COL4A5, COL4A6, COL8A1, COL8A2, COLEC12, COPZ2, CORO6, COX7A1, CPA2, CPE, CPEB1, CPED1, CPNE6, CPO, CPXM2, CR2, CRABP1, CRCT1, CRISP3, CRISPLD1, CRISPLD2, CRLF1, CRNN, CRTAC1, CRYAB, CRYBG2, CSAG1, CSAG2, CSAG3, CSDC2, CSF2, CSPG4, CSRP1, CST1, CST4, CT83, CTF1, CTNNA2, CTNNA3, CTNND2, CTSG, CTSV, CXCL1, CXCL12, CXCL17, CXCL3, CXCL5, CXCL8, CXCR5, CYBRD1, CYP1B1, CYP21A2, CYP27B1, CYS1, CYSLTR1, DAAM2, DACT3, DAND5, DBX2, DCAF12L2, DCDC2, DCDC2C, DCHS1, DCHS2, DCLK1, DCLK2, DCN, DCT, DCX, DDIAS, DDIT4L, DDN, DDR2, DEFB1, DEFB124, DEFB4A, DEFB4B, DENND5A, DEPDC1, DEPDC1B, DES, DGKB, DGKG, DGKI, DHCR24, DHDH, DHRS13, DHRS2, DIP2C, DIRAS1, DIRAS3, DIXDC1, DKK1, DLC1, DLG2, DLGAP5, DLK1, DLL3, DLX4, DMBT1, DMD, DMGDH, DMP1, DMPK, DNAAF9, DNAJB5, DOCK11, DOCK3, DPP10, DPP6, DPT, DPY19L2, DPYS, DPYSL3, DPYSL5, DSEL, DST, DTL, DTNA, DUOX2, DUOXA1, DUOXA2, DUSP26, DUSP9, DUXB, DYNC1I1, DZIP1, E2F1, E2F2, E2F7, E2F8, EBF2, EBF4, EBP, ECRG4, EDNRA, EEF1AKMT4, EFEMP1, EFNA3, EFS, EGFL6, EHD2, ELANE, ELN, EME1, EMILIN1, EML1, ENOX1, ENTPD8, ENTREP2, EPHA3, EPHA5, EPHA6, EPHA7, EPM2A, EPN3, EPS8L1, ERCC6L, ERLN, ESM1, ESPL1, ETV4, EVC, EXO1, F13A1, F8, FABP4, FAM107A, FAM110B, FAM124A, FAM13C, FAM180A, FAM180B, FAM181B, FAM184A, FAM229B, FAM43B, FAT3, FAT4, FAXC, FAXDC2, FBLN1, FBLN5, FBXL22, FBXL7, FBXO32, FCER1A, FCER2, FCRL1, FCRLA, FDCSP, FERMT2, FEZ1, FGA, FGB, FGF10, FGF14, FGF2, FGF5, FGF7, FGFR1, FGFR3, FGFR4, FGG, FGL2, FHL1, FHOD3, FIBIN, FIGN, FILIP1, FILIP1L, FLNA, FLNC, FLRT1, FLRT2, FMN2, FMO2, FNBP1, FNDC1, FNDC5, FOXA2, FOXA3, FOXD3, FOXF1, FOXF2, FOXJ1, FOXM1, FOXP2, FREM1, FRMD6, FRMPD3, FRMPD4, FRRS1L, FRZB, FSTL5, FXYD1, FXYD4, FXYD6, FYCO1, GABRA5, GABRG2, GAD1, GADL1, GALE, GALNT13, GALNT16, GALR1, GAP43, GAPT, GARIN6, GAS1, GAS7, GASK1A, GC, GDF10, GDF5, GDF6, GEM, GFOD1, GFRA1, GFRA2, GFRA3, GFY, GGH, GHR, GINS1, GINS2, GINS4, GJA1, GJC1, GLDC, GLI3, GLIPR1, GLP2R, GLRB, GNAL, GNAO1, GNAZ, GNB4, GNG7, GOLGA8M, GOLGA8R, GOLT1A, GPBAR1, GPC6, GPER1, GPIHBP1, GPM6A, GPM6B, GPR135, GPR155, GPR17, GPR26, GPR27, GPR52, GPR88, GPRASP1, GRB7, GREM1, GREM2, GRHL1, GRHL3, GRIA1, GRIA2, GRID1, GRIFIN, GRIK2, GRIK3, GRIK5, GRIN2A, GRM6, GRM8, GRP, GRPR, GSTA2, GSTM5, GTF2A1L, GTSE1, GUCY1A1, GUCY1B1, GXYLT2, GYPC, H1-5, H1-7, H2AC12, H2AC13, H2AC14, H2AC16, H2AC17, H2AC21, H2BC11, H2BC13, H2BC14, H2BC17, H2BC18, H2BC7, H2BC9, H3C10, H3C11, H3C12, H3C2, H3C3, H4C1, H4C13, H4C4, HACD1, HACD4, HAND2, HAPLN1, HASPIN, HCAR2, HCAR3, HCRTR1, HDGFL3, HEPACAM, HFM1, HGD, HHLA2, HIF3A, HIPK4, HJURP, HK2, HLF, HMCN1, HMCN2, HMGCLL1, HMMR, HOOK1, HOPX, HOXA2, HOXA4, HOXB13, HOXC10, HOXC13, HOXC6, HOXC9, HOXD10, HPCAL4, HPDL, HPN, HRNR, HROB, HS6ST2, HS6ST3, HSPA2, HSPB3, HSPB6, HSPB7, HSPB8, HTR2A, HTR2B, IBSP, IGF1, IGF2BP1, IGF2BP3, IGFBP1, IGFBP4, IGFBP5, IGFN1, IGSF10, IGSF11, IGSF9, IGSF9B, IL17A, IL17C, IL17RD, IL1A, IL1B, IL1RAPL1, IL22RA1, IL31RA, IL33, IL36G, IL37, INA, INAFM2, INKA2, INMT, INSYN1, IQGAP3, IRAG1, IRX2, IRX5, ISL1, ISLR, ISM1, ITGA1, ITGA5, ITGA7, ITGA9, ITGB1BP2, ITGB3, ITIH5, ITPKA, ITPKB, ITPR1, IVL, JAKMIP2, JAM2, JAM3, JPH2, KANK2, KATNAL1, KBTBD12, KCNA1, KCNA2, KCNA4, KCNA5, KCNA6, KCNB1, KCND3, KCNE4, KCNH2, KCNIP1, KCNJ15, KCNJ8, KCNK2, KCNK3, KCNMA1, KCNMB1, KCNN3, KCNQ4, KCNQ5, KCNT2, KCTD4, KCTD8, KDF1, KERA, KHDRBS2, KIAA0408, KIF14, KIF15, KIF18A, KIF18B, KIF1A, KIF20A, KIF23, KIF2C, KIF4A, KIF5A, KIFC1, KIRREL3, KISS1, KIT, KL, KLC3, KLF12, KLF17, KLF8, KLF9, KLHL10, KLHL13, KLHL14, KLHL34, KLHL38, KLHL4, KLHL41, KLHL5, KLRG2, KREMEN2, KRT13, KRT15, KRT16, KRT222, KRT23, KRT4, KRT6A, KRT6B, KRT6C, KRT78, KY, L1CAM, LAMA2, LAMA4, LARGE2, LAYN, LBX2, LCN10, LCN12, LCN2, LCN6, LDB3, LDLRAD2, LDLRAD4, LDOC1, LEFTY2, LEPR, LGI1, LGI2, LGI3, LGI4, LHCGR, LHFPL6, LIMS2, LIPF, LIPI, LIX1, LIX1L, LMNTD1, LMO1, LMO3, LMOD1, LOC110384692, LONRF2, LOXL4, LPP, LRAT, LRCH2, LRFN5, LRP1B, LRRC10B, LRRC2, LRRC26, LRRC4C, LRRC56, LRRC7, LRRK2, LRRN4CL, LRRTM1, LRRTM3, LRRTM4, LSAMP, LTBP1, LYNX1, LYPD2, LYPD6B, LYVE1, MAB21L1, MAB21L2, MAD2L1, MAGEA1, MAGEA11, MAGEA12, MAGEA3, MAGEA4, MAGEA6, MAGEE1, MAGEE2, MAGI2, MAL, MAMDC2, MAN1C1, MAOB, MAP1A, MAP1B, MAP3K20, MAP6, MAP7D3, MAP9, MAPK10, MAPK4, MAPT, MARK1, MAS1L, MATN2, MCAM, MCC, MCIDAS, MCM10, MCM2, MEF2C, MEI4, MEIS1, MELK, MEOX1, MEOX2, MESP2, METTL24, MFAP4, MFAP5, MGARP, MGAT4C, MGP, MICU3, MID2, MITF, MKX, MLNR, MME, MMP1, MMP12, MMP3, MMRN1, MN1, MNX1, MOGAT3, MORN5, MOXD1, MPDZ, MPP2, MPP7, MPPED2, MRAS, MRGPRD, MRGPRE, MRGPRF, MROH2B, MS4A1, MS4A2, MS4A4E, MSMB, MSRB3, MTCL1, MTFP1, MTFR2, MTNR1A, MTSS2, MTTP, MTURN, MTUS2, MUC13, MUC21, MUCL1, MUSK, MXRA7, MYBL2, MYEF2, MYH11, MYH2, MYL9, MYLK, MYOC, MYOCD, MYOM1, MYOZ2, MYOZ3, MYRIP, NACAD, NACC2, NAP1L2, NAP1L3, NAV3, NBEA, NCAM1, NCAM2, NCAPG, NCAPH, NCS1, NDC80, NDN, NDNF, NDST4, NECAB1, NEFL, NEFM, NEGR1, NEIL3, NEK2, NEURL3, NEXMIF, NEXN, NFASC, NFATC4, NFIA, NGB, NGFR, NHSL2, NIBAN1, NIBAN3, NIPAL4, NKAIN3, NKAPL, NKD1, NKX2-5, NKX3-2, NLGN1, NLGN2, NLGN4X, NMBR, NMRK2, NMU, NMUR1, NNAT, NOG, NOS1, NOTUM, NOVA1, NPAS3, NPAS4, NPPC, NPR3, NPTX1, NPTXR, NPY, NPY1R, NPY2R, NPY5R, NR2F1, NRAP, NRG2, NRG3, NRK, NRP2, NRSN1, NRXN1, NRXN2, NRXN3, NSG2, NT5DC4, NTN1, NTNG1, NTRK2, NTRK3, NTSR1, NUDT10, NUDT11, NUF2, NXPE2, NXPH3, NXPH4, ODAD2, OGN, OIP5, OLFM1, OLFM3, OLFML3, OMD, OPRM1, OR2B6, OR52N4, ORC1, ORC6, ORM1, ORM2, OTX1, OVOL1, P2RX2, P2RX3, P2RY12, P2RY14, P3H2, PABPC4L, PABPC5, PADI3, PAEP, PAK3, PAK6, PALD1, PALLD, PALM, PAPLN, PARVA, PBK, PBX1, PBX3, PCARE, PCBP3, PCDH10, PCDH11X, PCDH11Y, PCDH15, PCDH19, PCDH20, PCDH7, PCDH9, PCDHA13, PCDHA3, PCDHAC1, PCDHAC2, PCDHB4, PCDHB5, PCDHGA3, PCDHGB7, PCLAF, PCP4, PCP4L1, PCSK2, PCSK9, PCYT1B, PDE1A, PDE1C, PDE2A, PDE3A, PDE5A, PDE7B, PDE9A, PDK4, PDLIM3, PDLIM4, PDLIM7, PDX1, PDZD4, PDZRN3, PDZRN4, PEBP4, PEG10, PEG3, PENK, PGC, PGCKA1, PGM5, PGPEP1L, PGR, PHF21B, PHF24, PHLDB2, PHOX2A, PHOX2B, PHYHIPL, PI16, PI3, PIANP, PID1, PIMREG, PIP4P2, PIRT, PITPNM3, PKD1, PKD2, PKHD1, PKIA, PKMYT1, PKNOX2, PLA2G2C, PLA2G3, PLA2G4C, PLA2G4E, PLAAT2, PLAC1, PLCD4, PLCL1, PLCXD3, PLEKHN1, PLEKHO1, PLIN4, PLK1, PLK4, PLN, PLP1, PLPP7, PLPPR5, PLSCR4, PLXDC2, PLXNA4, PLXNB3, PMP2, PNCK, PNMA8A, PNMA8C, POC1A, PODN, POLQ, POPDC1, POPDC2, POU6F1, PPBP, PPP1R12B, PPP1R14A, PPP1R1A, PPP1R3C, PPP1R9A, PPP2R3A, PRAME, PRDM5, PRDM8, PRELP, PREX2, PRG4, PRICKLE1, PRICKLE2, PRIMA1, PRKAA2, PRKAR2B, PRKCB, PRKD1, PRKG1, PRKN, PRLHR, PRNP, PRPH, PRR20G, PRRG2, PRRT1, PRRT4, PRSS1, PRSS2, PRSS22, PRSS23, PRSS3, PRTG, PRUNE2, PSAT1, PSCA, PSD, PSRC1, PTCH2, PTCHD1, PTGER3, PTGFR, PTGIS, PTGS1, PTH1R, PTN, PTPN5, PTPRN, PTPRS, PTPRT, PTTG1, PTX3, PYCR1, PYGM, PYGO1, RAB23, RAB3C, RAB5IF, RAB6B, RAB9B, RAC3, RAD51, RAD51AP1, RAD54L, RADIL, RAI2, RAMP1, RANBP3L, RAP1GAP, RASD2, RASGEF1C, RASGRP2, RASSF10, RASSF8, RBBP8NL, RBFOX3, RBM20, RBM24, RBMS3, RBPMS, RBPMS2, RCAN2, RDM1, RECK, RECQL4, REEP1, REEP2, RELN, RERG, RERGL, RET, RGMA, RGMB, RGS2, RGS22, RGS4, RGS7BP, RGS8, RHBG, RHEX, RHOB, RHOJ, RHOV, RHPN1, RIC3, RIMBP2, RIMKLB, RIMS1, RIMS3, RIPK4, RNF112, RNF150, RNF180, RNF183, RNF186, RNF217, RNF223, ROR2, ROS1, RPRM, RPS6KA6, RRAD, RRM2, RSPO1, RSPO2, RSPO3, RTL3, RTL5, RUMY1, RUMY2, RUMY3, RUMY4, RUNX1T1, RXRG, RYR2, RYR3, S100A7, S100A7A, S1PR3, SAA1, SAA2, SACK1D, SALL1, SALL2, SAMD11, SAMD4A, SAPCD2, SATB1, SCARA3, SCARA5, SCG2, SCGB3A1, SCHIP1, SCN11A, SCN2B, SCN3B, SCN4B, SCN7A, SCN9A, SCRG1, SCUBE1, SCUBE2, SDC3, SELENOM, SELP, SEMA3A, SEMA3C, SEMA3E, SEMA6D, SERPINA4, SERPINB3, SERPINB4, SERPINB7, SERTAD4, SERTM1, SERTM2, SESN3, SETBP1, SEZ6L, SFN, SFRP1, SFRP2, SFRP4, SGCA, SGCD, SGCE, SGCG, SGCZ, SGO1, SH3BGR, SH3BGRL, SHC4, SHCBP1, SHISA3, SHISA9, SHISAL1, SIGLEC6, SIM2, SIX2, SKA1, SKA3, SLAMF9, SLC18A3, SLC22A17, SLC25A10, SLC25A27, SLC26A9, SLC27A2, SLC27A6, SLC2A4, SLC30A8, SLC34A2, SLC35F1, SLC4A11, SLC4A3, SLC5A5, SLC5A7, SLC6A14, SLC6A2, SLC7A11, SLC7A14, SLC8A1, SLC8A2, SLC9A2, SLC9A3, SLC9A4, SLC9A9, SLCO4A1, SLIT2, SLIT3, SLITRK2, SLITRK3, SLITRK4, SLITRK5, SLITRK6, SLMAP, SLURP2, SMAD9, SMIM45, SMOC2, SMPX, SMTN, SMYD1, SNAP25, SNAP91, SNORC, SNTG2, SNURF, SOBP, SOD3, SORBS1, SORBS2, SORCS1, SORCS2, SORCS3, SOX10, SOX15, SOX21, SP6, SP8, SPAG5, SPARCL1, SPART, SPATA4, SPC25, SPDEF, SPEG, SPHKAP, SPINK5, SPMAP2L, SPOCK1, SPON1, SPRR1A, SPRR1B, SPRR2A, SPRR2D, SPRR2E, SPRR2F, SPRR3, SPTSSB, SRPX, SSBP2, SSC5D, SSPN, SST, ST6GALNAC5, ST8SIA1, ST8SIA3, ST8SIA6, STAC, STARD9, STEAP4, STIL, STK31, STK32A, STMN2, STMN4, STON1, STUM, STXBP5L, SULT1C4, SULT2B1, SULT4A1, SUPT20HL1, SUSD5, SV2B, SV2C, SVEP1, SVIL, SYDE2, SYNC, SYNE1, SYNE4, SYNGR1, SYNGR4, SYNM, SYNPO, SYNPO2, SYPL2, SYT1, SYT10, SYT11, SYT15, SYT4, SYT9, TAC1, TAC3, TACC1, TACR1, TACR2, TAFA4, TAGLN, TAGLN3, TCEAL2, TCEAL5, TCEAL6, TCEAL7, TCF23, TCL1A, TDRD5, TEAD1, TEDC2, TENM1, TENM2, TENM3, TENT5B, TERT, TESMIN, TEX19, TFF1, TFF2, TFR2, TGFB1I1, TGFB2, TGFBR3, THBS4, THSD7B, TICRR, TIGD3, TIMP3, TIPE3, TK1, TLCD1, TLL1, TLR10, TM4SF5, TMC3, TMEFF2, TMEM100, TMEM125, TMEM130, TMEM132C, TMEM178B, TMEM179, TMEM184A, TMEM252, TMEM270, TMEM35A, TMEM40, TMEM47, TMEM52, TMEM59L, TMEM74, TMOD1, TMTC1, TNC, TNN, TNNI3K, TNNT1, TNR, TNS1, TNS2, TNXB, TOP2A, TOX, TPM1, TPM2, TPO, TPX2, TRAIP, TRIB3, TRIM10, TRIM15, TRIM40, TRIM55, TRIP13, TROAP, TRPC1, TRPC4, TRPS1, TSHB, TSHZ2, TSHZ3, TSLP, TSPAN11, TSPAN18, TSPAN2, TSPAN7, TTC28, TTK, TTLL7, TUB, TUBA1A, TUBB6, TWIST2, TXLNB, TYRP1, UBE2C, UBE2QL1, UBE2S, UBE2T, UGT1A1, UGT1A6, UGT2B15, UGT2B7, ULBP2, UNC45B, UNC80, UST, VCL, VEGFD, VGLL1, VIP, VIPR2, VIT, VLDLR, VPREB3, VSIG10L2, VSTM4, VWC2, VXN, WASF3, WDR17, WDR62, WFIKKN2, WNT2, WNT9A, WSCD2, WWTR1, XIRP2, XKR4, ZBTB16, ZBTB20, ZCCHC24, ZDBF2, ZDHHC15, ZEB1, ZFHX4, ZFP28, ZFPM2, ZMAT1, ZNF135, ZNF154, ZNF354C, ZNF382, ZNF385B, ZNF385D, ZNF423, ZNF454, ZNF471, ZNF483, ZNF536, ZNF626, ZNF662, ZNF667, ZNF676, ZNF677, ZNF695, ZNF727, ZNF728, ZNF835, ZNF853, ZSCAN18, ZSCAN23, ZWINT
Column: JCMM-29-e70360-s007.xlsx-S7-Supplementary_table_7_Data_of_Heatmap_Diagram

Paper: PMC11760997
